Paper: PMC3628614
Gene lists read by software from the paper's tables and supplementary files (Rummagene). Names were converted to human gene symbols, whatever the organism studied; row order is not kept.

Column: v1.xml-Table_1-Gene_alias
Genes (10): POLQ, POLM, POLN, POLL, REV1, POLE, POLD1, POLG, POLB, POLA1
